Paper: PMC9197223
Source: Rummagene, which extracts columns of genes from supplementary tables. Genes are given as human symbols even where the study used another organism, and not in the table's order.

Column: DataSheet_1.docx-0-Gene_name
Caption: of those six genes had mutational frequencies more than 10% in this cohort ( **Supplementary Table 1**)  Click here for additional data file
Genes (79): NTRK2, MSH6, EPHA5, ESR1, PALB2, CHEK1, JAK2, RPTOR, JARID2, FANCA, CDC73, PRKCI, NOTCH2, WRN, PIK3R1, PTK2, PTCH1, NTRK3, POLE, CHD8, PMS1, AR, ALK, NRG1, CBL, B2M, PDCD1, FLCN, RAF1, KMT2B, EPHA2, MSH2, ATR, PKHD1, MLH1, NBN, PBRM1, SETD2, CYSLTR2, FANCC, KDM5A, DOT1L, KMT2A, ARAF, MRE11, QKI, CREBBP, AKT3, MEF2B, MAP2K4, TOP2A, NOTCH1, PTEN, FLT4, IFNGR1, MAP2K2, GRIN2A, RAD50, POLH, TP53, CHD4, ERCC5, SDHA, FANCM, BLM, PLCB4, EXT2, SMARCA4, SETBP1, CTCF, ROS1, AMER1, CYLD, IGF1R, NTRK1, PTPN11, LZTR1, DDR2, ATM
